Source: Rummagene, which extracts columns of genes from supplementary tables. Genes are given as human symbols even where the study used another organism, and not in the table's order.

Genes (5): S100A6 CP CS ACKR5 CFD
Column: main.pdf-0-Compound_Source; main.nxml--Compound_Source
Caption: and performs the screening of quality control indicators, details of which are shown in **Table 1**  Candidate quality control index component informationCR, DFPRACS, CRAMRCSDFCPDF,CR

Paper: PMC10238897
